Source: Rummagene, which extracts columns of genes from supplementary tables. Genes are given as human symbols even where the study used another organism, and not in the table's order.

Genes (2398): BGN, PTGIS, ANTXR1, ACE2, SERPINB5, ZFHX2, SIL1, LRP1, ASAH2, PWP1, NXPH4, CLPS, MIA, SERPINE1, ALPG, LNPEP, CPN2, PSAP, ATPAF1, GLB1, FAM3D, ANGPTL4, INHBC, PDE9A, ART4, C10orf67, FRZB, SERPINH1, NPC2, TGFB3, CST6, ALG1, IL1R1, ACHE, NAALAD2, CELA3B, CLEC2B, PROZ, KIAA0040, SRPX, MESD, CD300LG, VCAN, CST2, CRLF1, CSAD, SPAG9, RPL4, ERO1B, PF4V1, SLAMF9, CKLF, ROBO1, LGI4, DNASE1L2, GYPA, GFRA2, BMP2, IL17D, RAP1GDS1, PABPN1, MGAT1, HPSE, LRRTM4, MAZ, LAMB2, LRP2, ABI3BP, NDUFAF7, LAMB3, MUC2, POGLUT2, CD109, LY96, COL4A6, CHAD, CS, CST7, MCL1, EP400, CHIA, DEFA6, SFRP4, TTC3, PRH1, TGFBI, NBL1, CBLN4, CUBN, PRG3, CCL8, IRAK2, IFNA14, LRRC59, GADD45GIP1, NUDT14, PRSS50, FKBP14, NME1, ZFPM1, WNT5A, FGFR1, DCT, CD86, NPPB, SCGB1D1, TNFRSF25, WNT8A, LOXL4, NETO1, MPIG6B, PBXIP1, TBXAS1, NPTXR, TSSK4, NFKB1, PRDM11, HDAC4, ADAMTS6, RTN4R, IPO9, OLR1, MDGA1, DKK4, CPO, CNTN1, OLFML3, EXTL1, GPC2, IL33R, NT5E, LIPC, CLIC4, ST6GALNAC1, ATE1, CHST8, PLA2G3, CST3, PITPNM2, MUC7, LY6K, GH1, HP, MORC1, NAALADL1, SRPRB, PPBP, COL16A1, CILP, HTRA1, AGER, BOLA1, EDEM2, NOTCH2, SEMA6D, CSF1, C2, PRKD1, GUSB, MANBA, ACSS1, VSTM2L, ITGB2, IL11, ADAM29, CST5, IL37, CHST12, IFNA13, GRP, SCARF2, SCPEP1, PMCH, CSTL1, B3GNT3, STATH, THBS4, PCYOX1, ZG16, WNT16, RTL8C, NPR1, MAGEA10, BGLAP, FGF9, CA6, PGLYRP3, COL25A1, CFHR2, CYP7A1, SAA2, THPO, HHIP, HCST, FGFBP3, PDIA4, RARA, LTBP2, SHISA5, MEGF6, RNASET2, SERPINI2, THADA, PLA2R1, TNFSF11, MAN2B1, ANGPTL6, B3GALT6, BTN2A1, RARRES1, SEC24A, SPP1, NAGPA, IL6ST, TMPRSS11E, CCL1, ADAMTS18, SMR3A, EPHX3, ERN1, MSMB, ACE, IL13, PAM, ING1, IL5RA, CRTAP, RUNDC1, PLG, SIAE, PILRA, SREBF1, IFNA8, CHRDL1, B9D1, LGI3, TPSB2, PLEKHA6, LAMA5, IL12A, IL31RA, CPE, DEFB104A, KAZALD1, RNASE4, APOC2, CLIC3, PRB1, TEX264, CPB1, PCSK1, ADAM28, GNG7, CCNL1, C1QTNF3, LIPF, LRRN3, RPS6KB2, R3HDML, ARID1A, TLNRD1, POSTN, PLXNA3, LIPE, PANK1, CDH23, PZP, DKK1, MGAT2, THBS3, TCP11, PKMYT1, DYNC1LI1, RBM24, CHRD, COL2A1, NCR3, RNASE8, LYZ, MORC2, SMPDL3B, MRPS30, RNASE2, INSL3, WNT8B, FUT9, MST1, INS, WFDC3, LAMC1, MFAP4, PEA15, ADAM23, SSR4, RS1, CASQ2, TRMT1L, LITAF, NPFF, AFM, PCOLCE, DEAF1, AZU1, PRADC1, CST4, CSN2, LOXL1, IL17RD, RNASE6, HLA-DQA1, COL5A3, FGFR2, TOR1A, RPH3AL, CEL, CSH2, TBC1D14, APC2, PDGFB, DCHS1, UGGT1, CALHM4, RAVER1, ITGA6, DEFA5, SELENOM, GP1BA, PCSK9, CXCL8, ANGPT4, ZMIZ1, EGLN2, NXPH3, PRPS2, FMOD, IGFBP6, REG4, RDH13, ADGRV1, ASB2, TNFRSF1A, ST6GAL2, EPO, FGFBP1, SDR16C5, HAND2, UMOD, CCN6, UBE2K, TRIM43, MDN1, LY75, MPI, ANTXR2, CLMP, CELA2A, KLK15, FAXDC2, HDDC2, OMG, CCL2, NRTN, CNGB1, IL17B, ST3GAL6, CD44, ADAMTS19, ADAMTS9, PLA2G7, REG1B, ADPRHL1, SPSB2, TXNDC12, CNTNAP5, THSD1, PDGFA, SRPRA, IL4R, CLU, ADAMTS2, TCN1, XCL2, ANGPT2, GDF11, HYAL2, FBN1, TAC1, PSG2, C11orf24, SYT14, MRPL43, ADAMTS10, SERPINC1, UBR4, GTF2IRD2, ANGPTL5, PSORS1C2, PSG5, PIK3C2G, SMPD1, SDHAF4, BRD8, BMP6, SLIT3, OBP2B, CXCL5, GPHA2, LGALS14, GZMK, PCDH20, CA12, TEX14, TNFSF13B, C6, RASSF4, KLK6, NPM1, CKAP5, APBB3, NUP107, C4BPA, MBL2, CCL13, GCSH, HAPLN1, PCDH1, PTGDS, LYPLA2, HTT, C1QTNF2, MMP8, MIF, SUMF2, CELA2B, MMP3, BRD9, CAMK2B, FGF21, MED16, COL3A1, TMEM59, MATN2, CHST10, ZDHHC22, MUC15, CILP2, GNPTG, LAD1, CXCL3, LAMTOR2, INHBE, BAGE3, PRELP, INHBA, CTNNA3, PLCL1, COL5A1, MDFI, COL13A1, PRG2, DPT, NAGLU, CPN1, GCNT2, HNRNPDL, SERPINA12, APOE, FXN, COL6A1, FCRL1, NTS, TECTB, ITIH2, CTSS, WFDC9, CMA1, HAMP, TAFA2, JPH3, PCSK2, TTC21A, CTRB1, PRMT2, TMPO, BMP10, UBXN8, SEMA6C, B4GALT4, HSPG2, CPA1, INHBB, ITSN2, FBLN1, ERBB2, MRPL46, LBH, IL25, SPTBN2, KIAA0319, ITLN1, IHH, DEFB123, E2F1, IL5, SMR3B, WNT10B, GPX4, ACP3, COL10A1, OTOA, RGS12, HINT2, PDYN, CCL20, RAD9B, HSFX1, FAM20A, KCNN3, NFKBID, FCSK, PCSK6, RARRES2, LUM, MED7, CGREF1, FCRLA, KYAT1, ELP4, NPPA, BMP4, OMD, COL8A1, FLT1, HLA-DOA, IL11RA, DHX29, PGF, CXCL11, C4B, FSTL1, CYP4X1, FGF20, NTN1, LONRF3, KMO, IL17RE, PSPN, SRMS, NFS1, SCGB2A2, PILRB, MKKS, TNFRSF18, EMCN, CFHR3, FCN1, IRS4, AOAH, USP25, PPT1, CTSG, RPAP1, SLC27A5, BMP3, CFD, A1BG, HTRA3, IL18, CYLD, DNASE2B, PLOD2, DEFA4, RAI2, DMP1, SERPIND1, ALB, PSG3, CRHBP, ADAM33, WFDC1, ENPP6, ART5, FKTN, VIP, CACNA2D4, NRP2, ECHDC1, PNKD, ARMC8, OS9, PDPN, OBP2A, ADAMTS13, PRG4, BDNF, IL27, MAF, ELN, NRXN3, AOC2, EDIL3, CREB3, FCN3, GPX5, PNLIPRP1, CDH24, IGSF9, OTOS, VEGFC, SYNPO, CD8B, COG3, ICAM4, KDM5D, BPIFB4, SCGB3A2, ST3GAL2, CREG1, NLRP12, USP9X, URI1, EMILIN2, CETP, OLFM3, AP3B2, PLA1A, PLA2G10, SIGLEC10, PDZD8, GYS1, PLAT, C1R, DHRS7, POLDIP3, CST1, PSG9, CNTN4, IFI6, SELPLG, PARP4, IFNA17, DAG1, OSMR, CGB7, GBF1, EPHA2, KLK7, LEAP2, CD200R1, PTN, CENPM, LGALS3BP, PTPRN, GGT5, ICMT, CLEC3A, ADPRH, F2, GDF2, MMP16, TFF3, MAPKAPK3, GAL3ST4, DKK2, SFTPD, CREB3L4, KITLG, BEX3, PRSS8, CAMK1G, SAP30, P3H2, PELO, MBTPS1, PRPF6, SULF1, LAMC2, TUBD1, GAS6, CD209, CNPY3, ORM1, SLITRK4, PECR, ITGB8, NOTCH1, PDPK1, PRSS27, HMCN1, CCL18, WNT7B, SPINK2, IL24, MED12L, PLA2G12B, UTS2, COLQ, CTPS2, COL1A1, AEBP1, DSCAM, IFNA2, C1QTNF1, WNT11, ACBD6, EFEMP1, AREL1, CCL4, ZNF570, EDDM3A, QSOX1, FGF23, GHRH, DEFB129, F5, FGF18, BTC, EXOC7, HGFAC, HOXA9, ADAMTS1, CTSB, DNASE1, GRHPR, PCDH11Y, SOX3, UNC5D, SUFU, EDA, CLEC14A, CCL16, APOC1, COMP, STK17B, CTSF, POU4F1, CDK6, IL17C, CXCL12, GALP, RND1, THY1, CBLC, LENG8, PNLIPRP2, APCS, SERPINA7, FANCG, RAE1, NGF, ACRBP, DEFB106A, ARHGEF4, ADAMTS12, P3H1, MFAP5, COL7A1, PSG7, TNFRSF1B, EFEMP2, AGT, MRPS22, EBAG9, TNFRSF6B, F11R, GAL, LOX, ACP6, PKHD1L1, BTD, GALNT10, RETN, MFAP2, LIPG, GALNT7, AP3B1, ITGB4, CCL7, TLL2, SQOR, FOXL2, ENHO, KLK12, IGFBP1, CTSH, SOS1, PLAU, USP9Y, RSU1, CLCC1, ROBO4, PRSS16, KDM5B, WIF1, SMARCD2, COL15A1, RSPH9, RCN1, RBP4, PROK2, IL6, APOA5, TGFB1, C1QTNF4, SIGLEC6, ASTN2, NTF4, CDKL1, CYP4B1, EPCIP, MAGEL2, DLL3, DPP4, GFRA4, TGOLN2, PRSS12, C9, TREM2, COQ2, SDF2, GOLM1, LCMT1, GC, ZPBP2, IFNA7, IFNB1, PI15, CSN1S1, DEFB125, IFNA4, F11, INPP5A, NCKIPSD, B3GALT1, UGT1A10, GPX7, BLVRB, ACTR8, NODAL, ISM2, CALR, PTPRB, AFG1L, EPHA8, MRPS21, B4GALT6, FBN2, KLK10, LGI1, TFAM, L2HGDH, DEFB126, SUN5, WDR4, RNASE1, LAMB1, VSTM4, ENTPD5, ZNF587, SPARCL1, AGRP, CD38, BMPR2, MASP1, PRKCSH, ORM2, ADAMTS8, CDCP1, CTSL, IL22, LTBP3, DST, MRPL34, CORT, KCNIP2, ENOX2, PPY, DIRAS2, CHGA, CCN2, ACOT9, PON1, ERVW-1, CREG2, PSG6, FGF10, FXYD3, EDN3, B4GALNT1, DNAJB9, SFTPA2, LINS1, PFKM, PTHLH, TSPEAR, NTF3, IL10, NOA1, MMP10, FST, SERPINB3, EIF2AK3, CA11, BMP5, RNF32, HILPDA, ZMYM4, KDM6A, RGS20, TOR3A, CREB3L1, LAMA1, GNRH2, SPINK5, RRBP1, PLA2G12A, SEMA6A, KLRD1, LPO, HSPA5, IZUMO4, CD8A, FGF6, SFRP5, AUH, KIR2DS4, CR1L, COL9A2, CARTPT, INSL5, ZNF607, NPTX2, NPR3, GM2A, EGFR, IL1RN, IL6R, ADIPOQ, AGR2, MGP, FCER1G, PIGS, FBN3, IGF1, LHB, CD5L, CLEC5A, MELTF, ZNF185, SERPINE2, KLK14, C4A, ELANE, NOG, CDC23, EMID1, INHA, ACVR1C, IGFBP3, SMOC1, VLDLR, ADGRA2, PPP1R3D, SLIT2, FGB, PROK1, FJX1, PLCB4, IGF2, IFNL1, SIAH1, WNT7A, IFNG, TG, VIT, CD84, LRP6, ACP5, ECM1, NDUFS8, RNF34, PLXNB1, GGA2, TNFRSF10B, SRGAP1, CD300E, C8G, GAL3ST2, CNMD, FCAMR, RAB33A, CRH, ABCD1, PDK1, FCN2, GUCA2B, LRRC41, F8, MFRP, MYG1, PDGFRL, EBI3, GDF5, IL36G, CRIPTO3, MMP2, KCNE1, GDF10, CCL15, OVGP1, SFTPC, FOLR2, MMP23B, NPTN, TMEM123, IL22RA2, TINF2, MCFD2, SIT1, ADAMTS7, NRP1, CRP, COL4A1, CLEC4A, TMPRSS6, IGFBP4, DBR1, CYP46A1, FXYD4, WFDC2, SEMG1, PIK3AP1, SCUBE3, SPP2, FTMT, GNG12, ADPGK, EPPIN, STK36, GALNT5, GOLPH3, DEFB118, NECAB3, TFPI2, SPON1, MMP28, GZMB, MSLN, TMEFF1, DCN, DHX33, SCGB2A1, HHLA2, WNT4, CPA6, TOR2A, ARMC10, CRELD1, HTN1, TIMP1, CCL19, IL17RB, EPHA7, LRP8, SRGAP2, E2F3, TBC1D17, COQ8B, ISG15, RGL4, PLAUR, SLAMF7, SEMG2, NOTCH4, MMP20, FKBP2, MYEOV, PSG11, GKN1, CD40LG, CD40, PGC, IAPP, KLRF1, KLK9, GAK, RASGRF1, PRDX4, WNT5B, PI4KA, DNER, GCA, ZNF23, B4GALT3, PRPF40B, F10, DDX25, VEGFA, GPC3, SERPINA1, NUCB1, HSD17B8, BAGE5, LIF, SERPINB4, APOA2, IL17A, DEFB105A, UXS1, BTNL3, ATAD3B, KIR2DL2, BMP7, SPOCK1, ENG, GRSF1, RLN1, STX16, CFP, RPLP2, KRTAP2-4, SCAPER, RALGAPB, HS3ST3A1, LTF, DBP, APOC4, SSTR1, XBP1, BPIFB3, NUP155, NTN4, GH2, APOD, COCH, OXT, WNT9A, LARGE2, PITPNM3, GALNS, TSHB, IDUA, GRN, NTNG1, DBH, CBFA2T3, ELMO3, ZAP70, POMC, CD58, CXADR, SDF4, SP8, GALNT2, PCDHA1, IL38, ERP29, COL22A1, TREH, MMP13, MSTN, IL15RA, LOXL3, ARID3A, ADAMDEC1, MIGA2, FOXN3, NME6, EFNA1, PROC, ATRN, GP9, AVP, DMD, FCER2, KIRREL2, PAK4, SEMA6B, SMC6, WFDC8, CD300A, CYP2B6, ANOS1, PELP1, CXCL9, NAXE, GDF3, SPAG11B, VPREB1, PAMR1, ADAM12, RCN2, C4BPB, VNN1, SELENOP, DSG1, PRR4, SEMA3D, SGCD, TMPRSS11D, CR2, WFDC10B, CTSD, LRTM1, APLN, PROS1, MYDGF, CGA, ATP6V0E1, COL19A1, CCK, CPVL, KHDC1, GDNF, KRT38, TTC13, SLAMF6, MUC1, UBE2G2, TLL1, RABGAP1, YME1L1, HECTD1, ALCAM, FGF17, CLUL1, VEGFB, MLN, BPIFB2, ENAM, HYAL3, EPHA3, LY6G6D, KLRB1, LY6H, F12, EPHA4, CYP2C18, SLAMF1, EDDM3B, STAB1, DNASE2, SERPINA6, FOLR3, CCN5, GGH, TRDN, HABP2, EXTL2, TAF11, FAS, ADAMTS4, LAT, WNK4, ADM, FKBP10, BCHE, CD248, HDAC10, GYG2, C7, PGRMC1, B2M, CXCL2, GALNT14, RBM10, DHH, NUDT9, TFPI, CCL24, MPL, ZBTB7A, IFNLR1, CNOT11, PRSS2, CPA3, C1QB, TRPV6, MAML1, PRSS3, CFHR1, NUDT12, TF, B3GALT2, CD1C, OAF, MUC5B, S100A7, LECT2, RHBDD2, HERC1, IER3, CLEC4M, FAM3C, FAM3B, SCRG1, CALCB, AHCTF1, CNTN5, DOLPP1, HAPLN4, C1QTNF5, C1GALT1, PGLYRP2, SERPINA5, TRB, PGA3, BAGE, SHROOM1, SOX30, SAA1, PTPRO, CSH1, FGF22, BST1, PEX11G, TNFSF14, SMUG1, LCN1, HGF, GET4, TRHDE, CAMP, NAGS, CYP51A1, YTHDF1, ID3, CACNG4, IFRD2, SREBF2, ACRV1, LRG1, IFNA21, NMB, ECM2, ERBB4, GPR162, SEMA3B, TRAK1, MYLK, MMRN2, AMY2A, BMP15, INSL6, NXPH2, INPP5E, IGSF3, BET1L, CPA4, PLA2G2E, RAB40A, PLOD3, DHX30, MMP26, FCAR, VTN, CCN4, PLA2G5, HFE, IL18BP, CYP2C9, KIR2DL4, HS6ST2, PODN, TNFRSF11B, GP2, HSD17B11, MANEA, CX3CL1, ITIH4, RELN, PRB4, LNX1, FAXC, BPIFB1, COL17A1, IGFALS, GNLY, DIO3, CBLN1, PENK, APOH, ATF6, TNFSF12, EXD2, SELE, CXCL14, IL13RA1, FBXO2, HEMK1, MERTK, TIMP2, TFRC, ST3GAL3, EDN2, ANGEL1, TNN, CNTN2, NECTIN4, COL4A5, CFB, GFRA1, ADAMTS20, PLGLB1, PTPRCAP, LY86, SOST, TSPO, CYP17A1, EPYC, COL27A1, TMED7, PSG1, RBM3, DUSP21, TPSD1, BPIFC, GUCA2A, NLRC4, ABO, CHST1, ANPEP, BMP1, B3GNT7, NMU, DVL3, TAC3, HPX, LTA, CABP1, ST7L, C1RL, DNAJC5G, CACNA2D2, EPDR1, MMP19, IFNA5, GPX6, EPX, GPLD1, CRIM1, SCG5, EMILIN1, SFRP1, ADAMTS16, IFNA16, IDS, BAZ1A, ENTREP3, ACP1, TCN2, MMP25, TGFA, OSM, MSX1, ECRG4, PNPLA2, SNN, SLC25A37, HLA-DRA, ZNF253, F13B, SPRY3, PAPPA2, PTPRF, MRS2, VKORC1, IFNA10, GPD2, PIK3CD, B3GNT8, B3GAT2, NCR1, COP1, CTSA, WDR7, TFF1, ITIH5, PDIA3, MYRF, SOSTDC1, CHIT1, HDHD5, PLOD1, LST1, MRPS35, EDC4, NEU3, BTN3A2, ST6GALNAC5, GPC5, KRT37, BECN1, CTSV, TNFRSF8, TRH, IL16, TNC, CD1D, CRISP3, CD14, RPGR, ASTE1, SFTPA1, MEPE, RIC3, NELL1, CD3D, CTSC, ST6GALNAC4, AQP12A, PFKP, AREG, LYPD3, C1S, MAST2, PAEP, CCNF, GRB2, KRT35, FBLN2, HBEGF, DPM3, IDE, GNRH1, FBXO27, WNT9B, PBOV1, GANAB, AMBP, DDRGK1, COL6A3, CAMK4, PLVAP, C1QA, XCL1, NGLY1, DNAH17, IL12B, IGFBP5, NMRK2, ALG5, G0S2, SHBG, CFAP46, TTLL2, ATG4D, SLPI, PIP5K1A, MFNG, APOA1, WFDC5, ARX, MRPS5, PIGL, PLXNB3, PRICKLE1, MIER1, REN, PRB3, RASD1, IL1RAP, ABHD17A, COL11A2, NXPH1, LY6E, GIP, CD177, SCARF1, EREG, MPO, NREP, PI16, FGL2, DUSP9, ASAH1, OLFM2, FN1, CTSK, COL24A1, MDFIC, SERPINF1, POGLUT1, ASPH, PCSK5, NAMPT, CIAO3, PDGFC, CYP2E1, NUP214, NECTIN1, DHCR24, IL17RC, MAGEB6, ARSA, KREMEN2, TIMMDC1, PRH2, TNFAIP6, SBSPON, CRB3, SNRNP200, LILRA1, COL9A1, LMTK2, SERPINA10, EN1, SCUBE1, GNAS, ENPP4, PON2, P3H3, KIF5A, ST8SIA1, ANGPTL3, GNS, PATE1, CXCL1, SDC1, SLC9D1, BRIP1, DEFB124, APOL4, OSCAR, GPRC5C, REG1A, ST7, CYP4F3, COQ7, COL4A3, SYNE2, IL21, PTPRS, APOA4, MMS19, EPB41L3, MADCAM1, NPY, CCN1, FBLN5, PPIC, ZNF511, OTOR, CCL28, PPT2, MYH1, ASPN, CRB1, DHRS9, IL9R, CACNA2D1, CD207, ST6GALNAC3, EVC2, BPIFA1, LY6G5C, ADAMTS14, DCLK1, TGFBR3, RNASE3, EFNA3, DEFB127, CDH13, PRSS1, GOLM2, UCN, DNAJC19, ADCYAP1, ZNF385B, VEGFD, SCT, CD101, GDF7, ERLEC1, C8A, AMY1A, SPATA25, MUC20, JCHAIN, P4HB, CHTF18, NDP, SEMA3F, CPNE1, CTBS, TNFSF13, CRIPTO, SUCO, TOMM70, SALL1, LAMC3, PTPRN2, SPINK4, CSGALNACT2, WNT10A, TMPRSS2, LAMA3, SGSH, OPALIN, MGAT4B, C1QTNF6, FGA, PCDHA10, PRF1, COL5A2, CD52, ADRM1, MATN1, ESM1, CLPX, TPST2, CES2, RLN3, LGI2, ART1, RTBDN, HTN3, ITGB5, MICU1, TMEM190, CNOT9, DCLRE1B, LBP, TFF2, DNAJA3, NID1, STC1, SELENON, HS6ST3, SECTM1, RGMB, CCDC80, GABRA4, CALU, RGS3, CADM3, CALCA, THOC2, EMC1, ELSPBP1, FNBP1, CST8, C3, GPX3, ADCK5, IL4I1, PRL, KLK11, PLTP, SST, LOXL2, SNAPC4, NPR2, CYP2F1, SCMH1, PTGS1, IFI27L2, MEGF10, CSN3, BOC, NCOR1, APOL1, LRPAP1, CEACAM21, TSHR, COL23A1, ERLIN1, AKAP4, BCAN, CCL11, COLEC10, SOD3, KLK13, CHSY1, GREM1, AFP, CREB3L3, NPTX1, ADAMTS3, PCDHA13, TM2D2, VPS13B, IL7R, NPM3, FAM120B, KLK4, SSC4D, GOLIM4, COX6A2, CNTFR, CTSZ, WNT3A, EML4, CTSW, CXCL13, CCL5, GDE1, TMED4, LAMA4, SH3BP1, SAA4, AGA, CRTAC1, RNASE7, LY6G6C, LTBR, COL6A2, CEMIP, CLC, MYO3B, PEX3, ARHGAP8, CASQ1, MYCT1, NYX, HYAL1, VENTX, IL9, EGFL6, PF4, B3GALT5, RLN2, FUCA1, WFDC12, KLK5, HEXA, USP30, GALNT4, CHST9, NCAN, COL26A1, LSM14B, ANGPTL2, PCDH10, CFHR5, GZMM, SERPINB2, KDM5C, GALC, CFC1, IL36B, MUC4, SPARC, P3H4, MAP3K10, CYP2C19, RAPSN, FGF19, ARSB, MCU, CHST13, IL36RN, PTPN5, KERA, RANBP9, LACRT, FZD4, FGG, KAT8, GALNT6, CFHR4, PTGES, COLEC12, PYY, NCDN, NELL2, TM6SF1, HLA-DQA2, KLK3, SMAD1, LIFR, LIPA, CLEC3B, NPVF, A2M, GKN2, PTPRC, ZNF507, HRG, FDCSP, CCL25, POGZ, ANGPT1, ST6GALNAC6, VWA7, F13A1, IFNW1, ERBB3, APOB, TRIP11, RASD2, MTRR, FGF5, PCDH11X, KDSR, SPRED2, WFIKKN1, WDR17, NT5C3A, PODXL, IFNA6, ACSL5, EPPK1, CLEC7A, EFNB1, CHMP1B, UGGT2, CNTN6, IL26, CLTRN, WNT2B, WNT6, ITGBL1, IL20, TTYH1, COL9A3, ZNF232, FCRL3, CD55, TBX3, BAGE4, UQCC1, PTP4A3, LALBA, FGF4, RECK, EFNA5, DKK3, CHGB, NTNG2, PTX3, FAM3A, RBP3, BLCAP, RTTN, IBSP, TMED3, LGALS7, FLT3LG, C1QC, TNKS2, LTBP1, P4HA1, ARMCX1, KIR2DS2, IL3, DEFB107A, OPTC, HRC, WFDC6, RNPEP, CD99L2, IL36A, GP6, CLEC4C, DCD, PLA2G2D, ERAP1, ALKBH1, NTN3, NUTM2A, CHST4, SMOC2, MED12, EIF4G2, IGFBP7, DNAJC5B, CCL17, VWF, LARGE1, SNAPIN, NIN, B3GNT6, ZBTB8A, TRIM3, NCR2, SPOCK2, PLA2G1B, PRDX6, CCDC3, WNT1, STAM2, COXFA4L3, PLAC8, RETNLB, MMP9, BCL2L12, BIRC3, C8B, GRIK2, MYOC, SERPINA11, SERPINI1, KRT34, LRRN1, H6PD, CST9L, SPINT1, MFAP1, XPNPEP2, NID2, ADAMTS17, SERPING1, AOC3, CTRC, COL18A1, ZP4, ADAMTSL1, CELA1, CCL23, FGFR3, GALNT17, VPREB3, PRSS21, PSMD2, CLEC4D, SPINK1, FBXL2, HSD11B1L, CSF3R, PI3, GABBR1, HCRT, GPA33, NOS3, IL4, KNG1, CTF1, INVS, CPB2, TTR, ERLIN2, COASY, MRPL2, GPC6, CLN5, SYNJ1, LRCH1, ACSL1, IL19, NFE2L3, FYRD1, RARB, GDF9, ENPP2, COL12A1, CLEC11A, DPP7, FAP, NPPC, LYG2, SNTB1, CEACAM1, STAG3, BIRC6, CD164, COPA, ATF6B, ST13, WFDC13, IL17F, OLFM1, GNG10, ENPP1, MAGEC1, CCL22, MANF, CAND1, PRICKLE2, TBL2, MCUR1, LPL, ST3GAL4, DENND4A, LRRC15, CCL21, TOR1B, SLIT1, PCDHA3, CSF3, BRSK2, HPR, CTRL, RGMA, PMEL, GHRHR, PCSK1N, RND3, APOC3, LRRC25, SCGB1C1, PLA2G2A, MFGE8, SOFU1, TNFRSF4, CYP1A1, COL1A2, CELF2, UBR2, PLA2G2F, MATN3, FCRL5, SPACA3, MMP7, OPRPN, NKX6-2, MFAP3, MMP12, TUFT1, PPA2, POFUT4, SPRY2, GNG11, GPC1, RNASE11, TARBP1, FETUB, LAMA2, MLLT6, STXBP5, TBX1, WFDC10A, WNT3, SYAP1, PCDHA2, SHC4, SCGB1A1, FUT7, IL2, CXCL10, PRCP, PAPPA, CTSO, PSMB8, MED27, SEMA3C, TREML1, ST8SIA2, APOBEC3B, HAVCR2, PIGR, SHOX2, CNTNAP3, GPC4, CD247, MASP2, CDC25A, NAGA, POFUT2, ST6GAL1, EVI5, EFNA4, FADS1, CDHR1, GSN, SERPINF2, IL15, NENF, ACR, CELA3A, DYNC1I2, ANG, PGLS, CTDNEP1, TIMP3, TNF, CD59, IGFBP2, LILRA4, RCN3, AMELX, CMPK1, APOF, SCG3, UCN3, IMPG1, DSPP, QPCT, PIGT, DPEP2, OGN, SIX3, NEB, AMY2B, CCDC47, BPIFB6, SCGB3A1, PNOC, LPA, PTPRT, STC2, WFDC11, FGF7, BCKDHB, LEFTY2, GCG, GSG1, BRAT1, MS4A14, CSF2, GDF15, SERPINA3, PDF, DDX6, MATN4, CPM, FXYD1, MDM4, GBA1, SCG2, UCN2, TGFB2, INSL4, CCL26, PFKL, RXYLT1, RET, MMP1, SFN, GYS2, IL20RA, TRIM28, MINPP1, SERPINA4, SLC1A5, CXCL6, FOCAD, ESAM, FXYD6, DEFB119, DEFA3, PIP, CFH, LY6G5B, CALR3, AZGP1, SRPX2, HIP1, GAA, PNLIP, EDN1, APOM, CCL3L1, POU2F1, COL21A1, DRAP1, PARM1, FRMPD1, CES1, SPRY4, KIF26A, PLSCR4, CPZ, CCL3, ARHGAP19, C5, ASIP, GZMH, FGF8, MMRN1, PTGS2, DOCK10, TNXB, ASTN1, TNK2, CDK5R2, CHI3L1, GNA12, CYP3A43, LMAN1L, MIEF2, P4HA2, GNGT1, CYP26A1, EFNA2, HERC2, GHDC, PDIA6, AMBN, PDGFD, PTH, FGFRL1, NLRP2, MRPL32, KLK1, TRUB1, IL32, CRISP2, PON3, FGL1, PHB1, CCL27, MDK, MAN2C1, SNRNP40, TPSAB1, TWSG1, SPOCK3, SEMA3A, ADAM15, LAT2, PRSS22, BPIFA2, SHH, SPINK7, KLK8, CST11, CHST6, BSND, LEFTY1, ZNF655, NOTCH3, ESPN, SGSM3, PSG4, IL12RB1, FSHB, PCOLCE2, DNASE1L3, PRSS23, NDFIP1, SFTPB, BACE2, SELENOK, CDYL2, KISS1, TRAT1, HAPLN2, FICD, DEFB1, SCGB1D2, NRG1, STIM2, CDC42BPA, SEMA4B, IL7, SFRP2, DLC1, LCN2, MMP21, UBAC2, AMELY, LILRA3, WNK1, TIMP4, THBS2, ADAMTS5, CAMK1D, CDSN, FBXO17, CLCA1, ADAMTS15, MPP4, STK10, LRRFIP1, CLEC2D, LYNX1, SNW1, WNT2, NUCB2, PVR, CP, ERO1A, DNAJC3, ALPI, PODXL2, LILRA2, FGF3, TAC4, CPXM1, RDH11, LEP, CDC40, TYROBP, FAM20B, CNPY2, PRTN3, MED24, CELF6, CDC42EP1, LYRM2, SIGMAR1, DNAJB11, TMPRSS4, CDADC1, TPP1, CHI3L2, FSTL3, PLAA, FAM20C, AHSG, SEMA3E, PCDHA6, ROR1, PGLYRP4, GTF2I, POFUT1, F7
Column: pone.0084292.s002.xlsx-SPD_dataset-Gene_symbol
Caption: the highest proportion of secreted proteins that were upregulated in F3.Olig2 cells (59/206, 27%) (**Dataset S2**)  Genes encoding secreted proteins, which are identified by SPD and functionally classified using PANTHER (XLSX)  Click here for additional data file

Paper: PMC3879300 (part 1 of 2)
